Paper: PMC11349065
Source: Rummagene, which extracts columns of genes from supplementary tables. Genes are given as human symbols even where the study used another organism, and not in the table's order.

Column: 2590-7379-bio-44-01-6972.nxml-Table_1-Mapped_gene
Genes (7): CYP2R1 PDE3B CALCB NADSYN1 AMDHD1 PSMA1 GC
